Paper: PMC11126807
Gene lists read by software from the paper's tables and supplementary files (Rummagene). Names were converted to human gene symbols, whatever the organism studied; row order is not kept.

Column: mmc1.pdf-0-Target
Genes (9): HNRNPM HNRNPA1 IGF2BP3 SYVN1 IGF2BP2 GLI2 HNRNPA2B1 HNRNPK HNRNPD
